Source: Rummagene, which extracts columns of genes from supplementary tables. Genes are given as human symbols even where the study used another organism, and not in the table's order.

Genes (12): BBC3, CCND2, CCND3, CCNE1, CDKN1A, DDB2, GAPDH, GTSE1, PMAIP1, SESN1, TP53I3, TP73
Column: fphar-10-01331.nxml--Gene_name
Caption: Based on the enrichment results of GO and KEGG, 1**5**  DNA replication pathway of DEGs in Rh2 exposed HepG2 cellsLIG1PCNAPOLA2MCM2MCM3RNASEH2AMCM4MCM5MCM6RPA3

Genes (10): LIG1, MCM2, MCM3, MCM4, MCM5, MCM6, PCNA, POLA2, RNASEH2A, RPA3
Column: fphar-10-01331.nxml--Gene_ID; fphar-10-01331.nxml--Gene_symbol
Caption: Based on the enrichment results of GO and KEGG, 1**5**  DNA replication pathway of DEGs in Rh2 exposed HepG2 cellsLIG1PCNAPOLA2MCM2MCM3RNASEH2AMCM4MCM5MCM6RPA3

Paper: PMC6855211
